Paper: PMC11274838
Gene lists read by software from the paper's tables and supplementary files (Rummagene). Names were converted to human gene symbols, whatever the organism studied; row order is not kept.

Column: brainsci-14-00649.nxml-Table_2-Gene
Genes (7): LRP6 GAPDH DVL2 FOXO1 TCF4 OGA IQGAP1
